Gene lists read by software from the paper's tables and supplementary files (Rummagene). Names were converted to human gene symbols, whatever the organism studied; row order is not kept.

Genes (6): SOD1, PRM1, DNMT1, GAPDH, ACTB, CASP3
Column: 41598_2025_7171_MOESM1_ESM.docx-3-PTPRC

Paper: PMC12485197
